Paper: PMC13745931
Gene lists read by software from the paper's tables and supplementary files (Rummagene). Names were converted to human gene symbols, whatever the organism studied; row order is not kept.

Column: v1.xml-Table_3-Item
Genes (7): C2, C3, C4A, C5, C6, C7, C9
